Paper: PMC12586571
Gene lists read by software from the paper's tables and supplementary files (Rummagene). Names were converted to human gene symbols, whatever the organism studied; row order is not kept.

Column: 41598_2025_22475_MOESM1_ESM.docx-6-Mapped_Gene
Genes (22): HCN4, WNT2B, ATP1B1, TOMM40, ZNF831, MYH6, PRRX1, WDR12, GUCY1A1, CELSR2, SCN10A, PLCB1, F5, NFATC2, MTHFR, NEK10, INSR, PLPP3, CASZ1, MAT2A, F11, KCNN3

Column: 41598_2025_22475_MOESM1_ESM.docx-6-Mapped_Gene_1
Genes (26): CABCOCO1, LSP1, EBF1, PIEZO1, AOPEP, PHACTR1, CDKN2A, OBP2B, UMOD, PLEKHG1, MVD, TBX5, NPR3, CACNB2, ATXN1, ZFHX3, WNT8A, KCNJ5, ABO, CDH11, PKP2, FBXO32, SH3PXD2A, PNPLA3, ATP2B1, AP5B1

Column: 41598_2025_22475_MOESM2_ESM.xlsx-Favor_Annotation_Result-GenecodeComprehensiveInfo
Genes (45): CACNB2, NEK10, TOMM40, BTN1A1, ATXN1, PHACTR1, F5, CDH11, NPR3, EBF1, HCN4, SCN10A, SH3PXD2A, LSP1, TBX5, MYH6, CASZ1, ATP2B1, PIEZO1, UST, WNT8A, ZNF831, KCNN3, INSR, ABO, UMOD, TTN, GUCY1A1, FBXO32, MTHFR, WDR12, OBP2B, KCNJ5, AOPEP, ZFHX3, MVD, CABCOCO1, MAT2A, PLEKHG1, PLCB1, PKP2, SMARCA4, WNT2B, ATP1B1, NFATC2

Column: 41598_2025_22475_MOESM2_ESM.xlsx-Favor_Annotation_Result-RefseqInfo
Genes (8): F5, PRRX1, ATP1B1, KCNN3, CASZ1, WNT2B, PLPP3, MTHFR
